Paper: PMC10167735
Gene lists read by software from the paper's tables and supplementary files (Rummagene). Names were converted to human gene symbols, whatever the organism studied; row order is not kept.

Column: RA-013-D3RA01761C.nxml--Gene_name
Caption: A (VEGFA). The topological analysis results of these five potential targets are shown in **Table 2**  Topological analysis of the top five genes by degree valueAKT1TP53TNFIL6VEGFA
Genes (5): AKT1, IL6, TNF, TP53, VEGFA
